Paper: PMC10069438
Source: Rummagene, which extracts columns of genes from supplementary tables. Genes are given as human symbols even where the study used another organism, and not in the table's order.

Column: ces-07-020-s01.pdf-9-Genes
Caption: Click here for supplemental data file
Genes (7): ATF4, ATF6, DDIT3, GAPDH, MAP1LC3B, MNAT1, TFEB
